Paper: PMC12809272
Source: Rummagene, which extracts columns of genes from supplementary tables. Genes are given as human symbols even where the study used another organism, and not in the table's order.

Column: main.nxml-Table_2-Gene
Genes (11): ARG1, IL9R, IL21, CCL17, CCL22, CXCL9, IL13, CXCL10, IDO1, IL10, IL5

Column: main.nxml-Table_3-Gene
Genes (7): CD27, LAG3, ICOS, TIGIT, CTLA4, CD28, BTLA

Column: mmc1.docx-3-Gene
Genes (28): SH2D1A, PRF1, FYN, CD27, CXCR6, CD69, PDCD1, RORA, CD28, ITGAL, CD4, FOXP3, RUNX1, IL22, ZBTB16, ICOS, IL21R, IL13, GZMB, PTPRC, IL21, IL2, TBX21, S1PR1, CTLA4, FASLG, IL10, FAS

Column: mmc1.docx-5-Gene
Genes (34): TNF, FYN, KLRK1, SOX13, CD4, IL15, ITGAE, IL22, ITK, LCP2, CD83, CD28, CD27, CCR6, NFATC1, FAS, IL23R, IL18R1, CCR9, BCL11B, PRF1, LCK, S1PR1, CD247, ZBTB16, LAT, CCR5, CXCR4, TBX21, ICOS, ZAP70, IL7, IL2, CLEC7A

Column: mmc1.docx-8-Gene
Genes (14): CXCR4, CD80, CCL5, LYN, CCR2, CCR1, CCL19, CXCR1, CD40LG, CCR5, IL10, CD40, CD86, CD83

Column: mmc1.docx-9-Gene
Genes (60): PRDM1, TNFSF13B, CD28, GPR183, TNFRSF4, CD40, BLK, INPP5D, TGFB1, MIF, CD37, CD74, LCK, IKZF1, CD69, CD40LG, FAS, MS4A1, TNFRSF13C, MEF2C, JAK3, CASP3, ICOSLG, IL1R2, IL5, BLNK, CD38, NT5E, TIRAP, TNFRSF13B, IL11, CXCL13, IL13, PTPRC, SH2B2, ATM, LYN, FCGR2B, IL6, CARD11, CD27, CD70, CXCR5, BMI1, PRKCD, IL7, CD83, CD86, IL7R, CD22, BTLA, SYK, CD200R1, IL10, DPP4, CTLA4, CD19, FLT3, CD4, FOXP3
